Paper: PMC9792541
Gene lists read by software from the paper's tables and supplementary files (Rummagene). Names were converted to human gene symbols, whatever the organism studied; row order is not kept.

Column: 42003_2022_4371_MOESM4_ESM.xlsx-Supplementary_Data_15-MGI_phenotype_annotation
Caption: with a long-distance J parameter (DEC + J) based on BioGeoBEARS analysis (Supplementary Data **11**)  Supplementary Data 11-15
Genes (157): EIF2AK3, FAM193B, GPNMB, SLCO2A1, ADGRG2, CILK1, ARHGAP22, BTBD10, PLAA, MST1R, MDH1B, BBOX1, JADE3, PXDNL, GPR179, ARHGAP33, RAB3GAP2, STAM2, ADAM15, SCN10A, SDHC, SECISBP2L, ARSK, CCR7, EEA1, CAMK2D, NFKBIL1, TMEM183A, C1GALT1, POGZ, ETV5, MTMR10, USP10, MTMR4, SLC51A, FSTL5, PALMD, FSHR, CSRNP1, PFDN5, UTP15, PDE4A, ITIH4, PRDM2, NSL1, CC2D1B, BRWD3, CARMIL3, FHAD1, ACE2, EEF1A2, DSP, PLA2G4E, COL5A2, BDH1, PRDM5, PLCG2, RPUSD4, SLC12A3, RUBCNL, RACGAP1, CHFR, KBTBD3, SUOX, MICAL1, RSBN1L, CGRRF1, PEX1, SLC1A5, FIRRM, FUT9, TMPRSS13, KHDRBS1, GREB1L, RBBP6, STAG3, OTOG, ADIPOR2, PLEKHG1, ADAMTS18, CD36, TM7SF3, USP48, PLEKHA5, MS4A15, CC2D2A, LIMA1, ERBIN, LAMB2, BTBD8, SACK1B, COX7A2, EFCAB14, ARHGAP25, LCP2, SERPINB5, ANPEP, AKAP1, SNX20, CREB3L1, SLTM, CHD1L, AFF2, GADL1, PDCD6IP, KDR, SNTB2, STK10, BICC1, PPARGC1B, RBBP8, LIFR, VWF, NALF2, SLC25A28, LPO, IMPG2, PPFIBP1, ASXL2, IAH1, KIAA1755, SLC38A3, HCCS, USF3, SKIC3, FAM234B, TCTN1, GLI3, SYNDIG1, RFX6, AGL, FN1, ARHGAP5, POGLUT1, FRYL, ITPRID2, TRPM8, LARS2, TTLL5, NUMA1, SELP, ERCC8, ADGRL2, FANCD2, PTPN14, DARS2, SEL1L2, ZUP1, QSER1, IRF1, PSAP, TMEM45B, SLC4A9, CHRDL1, PLPPR2, RIF1, TMEM63C
